Source: Rummagene, which extracts columns of genes from supplementary tables. Genes are given as human symbols even where the study used another organism, and not in the table's order.

Genes (65): H4C11, IGFBP3, ABCB1, CDC25C, HMGB1, PFKL, YBX1, SERPINB5, GADD45A, CDKN1C, CCND3, POSTN, CD82, VEGFA, CDK1, PML, MDM2, CASP1, ITGB4, CCNB1, NCAM1, SFN, CCNG1, MMP13, TP53AIP1, RAD51, HAGH, LIG4, SERPINA1, CCND1, JAG2, ADA, BDKRB2, FOXJ1, IGF1R, PMAIP1, GATA1, BNIP3, FGFR3, CKS2, RAD52, AQP2, GRAMD4, GLS2, H2BC11, PDGFRB, BCL2, AFP, ADAM17, BCL2L11, VDR, DNALI1, AQP3, H3C3, POLD2, IVL, FAS, H2BC5, FASN, BBC3, GDF15, TP53INP1, DNAI1, TERT, CDKN1A
Column: ijms-21-01346.nxml--Gene_Name
Caption: derived from the 71 individual focused studies that met our criteria are listed in **Table 1**  List of genes validated as TAp73 direct targets from 71 focused studiesADAADAM17AQP2AQP3Bak1BaxBCL2BCL2L11BNIP3BDKRB2S1002ACASP1CCND3FASCDC2CDC25CCDK1CKS2MMP-1Cox4i1CCNB1CCND1CCNG1DNAI1DNALI1DNp73FASNFGFR3FOXJ1GADD45GastGATA1GLS2HAGHGRAMD4H2BC5H2BC11H3C3H4C11Hey2HIV-LTRHMG1TERTIGFBP3IGFIRIl4raIVLITGB4JAG2CD82LIG4Lima1LoricrinSERPINB5MDM2ABCB1MIR3158MIR34AMMP13NCAMPMAIP1CDKN1ATP53AIP1CDKN1CPDGFRBPFKLPMLPOLD2POSTNGDF15BBC3RAD51RAD52SERPINA1SFNTP53INP1VDRVEGFAYBX1AFPΔ133p53α

Paper: PMC7072922
